Paper: PMC3970011
Source: Rummagene, which extracts columns of genes from supplementary tables. Genes are given as human symbols even where the study used another organism, and not in the table's order.

Column: DataSheet1.XLSX-Table_S1-Unnamed_11
Caption: SNP-rich. The highest SNP content (53 SNPs) was found in the HLA-DQA1 gene. Table **S1**  Click here for additional data file
Genes (396): OR6C75, OR8B2, GNAL, OR4F17, CLCA4, CLCA2, OR4K15, PRKACA, OR6N1, OR2T10, CNGA4, OR5P3, OR2T5, OR10X1, OR8B3, OR1K1, OR7G3, OR10H4, OR4M1, OR52I2, OR7E24, OR5AS1, OR1S2, CAMK2B, PRKACG, OR10H3, GUCA1A, CALML3, OR5J2, OR52W1, OR13C4, OR10V1, OR10A3, OR2T34, OR4K17, OR4F15, OR1L3, OR10R2, OR2AG1, OR2F1, OR52B2, PRKX, OR6C65, OR10G4, OR4F21, OR2T2, OR5D13, OR8B4, OR5AU1, OR5P2, OR2M4, OR5AN1, OR5K2, OR8I2, OR1G1, GUCA1B, OR4D11, OR51A2, OR4C13, OR5AK2, OR4N5, ADCY3, OR8K3, OR5C1, OR4K1, OR52M1, OR5D16, OR52R1, OR10A7, OR4L1, OR2V1, OR5M9, OR2L3, OR51B4, OR51F1, OR51I1, OR2AK2, OR51S1, OR5T3, OR8H1, OR4D2, OR5M11, OR1L1, OR5L2, OR2B11, OR51G2, OR2A42, OR52I1, OR4C3, PDC, OR2AP1, OR4X2, OR10K1, OR7G2, OR1D5, OR4C11, OR4E2, OR8D1, OR51D1, CAMK2D, OR4A15, OR2L5, OR4F6, OR5AR1, OR4X1, OR2W1, OR51G1, OR5W2, OR8U3, OR11L1, OR2T29, OR56A1, CALM3, OR9A2, OR4C15, OR2B3, OR13H1, OR51B6, GRK3, OR8S1, GUCA1C, OR1Q1, OR51M1, OR2A5, OR10AG1, OR4P4, OR2T3, OR7D2, CALML6, OR5B12, OR6X1, OR5M8, CALM1, OR2T4, OR2L2, OR8K1, OR14A16, OR56B4, OR7G1, OR6K3, OR52D1, OR5M10, OR8D4, OR5I1, OR8A1, OR2A14, OR4S1, OR51B5, OR5B17, OR2T11, OR1A2, OR2A12, OR6B3, OR10K2, OR6S1, OR2L8, OR52L1, OR8U8, OR5F1, OR6Y1, OR56A3, OR1J4, OR1F1, OR56A4, OR6B2, OR52N2, OR1A1, OR5T2, OR4N4, OR2F2, CALM2, OR2M2, OR4D10, OR10H1, OR51A7, OR52H1, OR6C3, OR2D3, OR2D2, OR52N4, OR4F16, OR7A10, OR56A5, OR8D2, OR6K6, OR5AP2, CNGA3, OR5B2, OR10C1, OR2J3, OR11H12, OR4C45, OR1J1, OR4M2, OR5B21, OR5K3, OR10H2, OR10G9, OR9G1, OR2T6, OR52B6, OR10H5, OR2C1, OR9Q2, OR5K4, OR51B2, OR14J1, OR7A17, OR2A2, OR4D1, OR10J1, OR2T1, OR2T12, OR51I2, OR6V1, OR9K2, OR13D1, OR6C74, OR52E6, PRKG1, OR2A25, OR2AG2, OR4F5, OR1B1, OR51A4, OR52J3, OR2W3, OR2M7, OR13G1, OR4D6, OR52B4, OR6F1, OR1E2, OR8B8, GUCY2D, OR4B1, OR10G7, OR12D2, OR2S2, OR10AD1, OR2H2, OR5T1, OR52E4, OR56B1, OR51T1, OR9Q1, OR10G2, OR10J5, OR2T27, OR1L4, OR4Q3, OR52E8, OR2Y1, OR5H2, OR51Q1, OR13C2, OR5D14, OR11H6, OR2AE1, OR4K14, OR5H1, OR7A5, OR10A2, OR2M5, OR52N5, OR1N1, OR52N1, CLCA1, OR4N2, OR5M1, OR10Z1, OR5M3, OR5A2, OR11G2, OR4A5, OR4D5, OR6C6, OR3A2, OR10G3, OR10Q1, OR1N2, OR2K2, OR7D4, OR10T2, OR9I1, OR10P1, CAMK2G, OR1M1, OR5AC2, OR7C2, OR5V1, OR4C6, OR13A1, OR5L1, OR13C3, OR13C8, OR6M1, OR4C16, OR6A2, OR8J3, OR2V2, OR2A7, OR6K2, OR51E2, CAMK2A, OR13J1, OR8H3, OR6C76, OR52E2, OR2H1, OR6P1, OR1E1, CNGB1, PDE1C, OR5K1, OR52K1, OR11H4, OR4D9, OR8G1, OR8G5, OR5H6, OR10G8, OR4A47, OR8B12, OR2A4, OR11A1, OR2B2, OR2L13, OR4C46, CALML5, OR6C2, OR51V1, OR2AT4, OR6C4, OR2B6, OR7C1, OR6C70, OR5A1, OR11H1, OR10S1, OR6Q1, OR4A16, OR13C5, OR2T8, OR10A6, OR2Z1, OR51L1, OR5B3, OR51E1, OR8H2, OR6N2, OR4K2, OR52A5, OR2J2, OR1D2, OR3A1, OR1L6, OR1L8, OR6C1, OR2G3, OR2G6, ARRB2, OR1S1, OR6C68, OR1J2, OR8K5, OR8J1, PRKG2, OR4K13, PRKACB, OR2C3, OR1I1, OR12D3, OR6T1, OR52K2, OR3A3, OR52A1, OR10A5, OR9A4, OR2T33, OR13C9, OR4K5, OR5D18, OR4C12, OR2G2, OR10W1, OR14I1, OR9G4, OR6B1, OR10A4, OR2M3, OR13F1, OR51F2, OR14C36, OR4S2, OR1C1

Column: DataSheet1.XLSX-Table_S1-Unnamed_12
Caption: SNP-rich. The highest SNP content (53 SNPs) was found in the HLA-DQA1 gene. Table **S1**  Click here for additional data file
Genes (69): KLRD1, KIR3DL2, PDIA3, HSP90AA1, KIR2DS4, RFXANK, KLRC1, CANX, KLRC3, CD74, NFYC, HSPA6, HLA-DMB, IFNG, KIR2DL1, KLRC2, HSPA1A, HLA-DPB1, CREB1, TNF, PSME1, CTSB, CTSS, NFYB, RFXAP, HSPA1L, KIR2DL3, HSPA2, TAPBP, HLA-G, KIR3DL1, KLRC4, HLA-E, HLA-DRB5, HSP90AB1, TAP1, CD4, PSME3, PSME2, HLA-DRA, NFYA, HLA-DQB1, KIR3DL3, CTSL, HLA-A, HLA-B, HLA-DMA, HLA-F, HLA-DRB1, HLA-DQA2, CD8B, TAP2, KIR2DL4, HLA-C, HSPA5, IFI30, HLA-DOB, HSPA1B, HLA-DQA1, HSPA4, CD8A, CIITA, B2M, LGMN, HLA-DOA, HLA-DPA1, HSPA8, RFX5, CALR

Column: DataSheet1.XLSX-Table_S1-Unnamed_13
Caption: SNP-rich. The highest SNP content (53 SNPs) was found in the HLA-DQA1 gene. Table **S1**  Click here for additional data file
Genes (368): OR51B2, OR5M1, OR1C1, OR5K1, OR4F17, OR8D2, OR10AG1, OR1N2, OR6S1, OR4M2, OR2L3, OR5K3, OR52B6, OR13H1, OR2T8, OR10H2, OR5T3, OR51I2, OR52K1, OR5H6, OR6K2, OR4D11, OR4C16, OR5P2, OR2L2, OR10H1, OR52M1, OR52B4, OR5A2, OR10T2, OR5M10, OR9G1, OR2D3, OR2T11, OR2V2, OR5M9, OR4E2, OR52I1, OR2S2, OR51V1, OR5C1, OR10A4, OR9I1, OR5F1, OR1F1, OR2M2, OR6B3, OR7G2, OR13C2, OR11H12, OR2L5, OR8J3, OR1J1, OR1D5, OR2L13, OR4N5, OR10J1, OR51G2, OR5AC2, OR52E8, OR8S1, OR1E1, OR8B8, OR1L8, OR5A1, OR10K2, OR52E6, OR52L1, OR2W3, OR4C12, OR6M1, OR7E24, OR51B6, OR4C11, OR51A7, OR6N2, OR10S1, OR11H4, OR4K13, OR8B2, OR2AK2, OR6T1, OR2M4, OR2B2, OR1A2, OR2AT4, OR5M3, OR9Q1, OR56A4, OR6V1, OR5AP2, OR8A1, OR4M1, OR4K17, OR8H2, OR51G1, OR1G1, OR51S1, OR51B5, OR1D2, OR5D16, OR5D14, OR6F1, OR5B3, OR5D13, OR4C46, OR5AS1, OR51Q1, OR6C1, OR4A16, OR13C3, OR8G5, OR7C2, OR51M1, OR14J1, OR8D4, OR5P3, OR10V1, OR14I1, OR11H6, OR6Y1, OR4K14, OR2M7, OR4D2, OR2G3, OR10C1, OR5L2, OR7A17, OR52K2, OR2A14, OR1B1, OR13C4, OR6C68, OR11H2, OR6C75, OR2Z1, OR1S1, OR2D2, OR5AN1, OR2V1, OR4D5, OR8K3, OR5M8, OR2T29, OR7G3, OR6C4, OR4C6, OR1A1, OR6C2, OR9A2, OR2K2, OR13C9, OR51I1, OR10K1, OR10G7, OR5AR1, OR1M1, OR8B3, OR12D3, OR4D6, OR3A2, OR1J2, OR51D1, OR10H3, OR13F1, OR52N5, OR1I1, OR56B1, OR7D4, OR10H5, OR1J4, OR1L4, OR8J1, OR5H1, OR56A5, OR7D2, OR5K4, OR10Q1, OR2T6, OR2B6, OR2T5, OR10R2, OR2H2, OR3A1, OR52N1, OR9K2, OR5J2, OR2AG2, OR52N2, OR4C13, OR10G9, OR10G2, OR7C1, OR4F15, OR52I2, OR56B4, OR5AK2, OR2T3, OR2J3, OR14A16, OR2T33, OR4B1, OR1S2, OR52J3, OR52D1, OR10A3, OR11L1, OR51F2, OR10Z1, OR7G1, OR51A2, OR1N1, OR6C3, OR4D1, OR56A1, OR4S2, OR1L3, OR5H15, OR2F1, OR2W1, OR5I1, OR13A1, OR2A42, OR6K6, OR10G4, OR8H1, OR6X1, OR5H14, OR52B2, OR2B11, OR2T1, OR8B4, OR1K1, OR6C76, OR1Q1, OR9A4, OR4Q3, OR10J5, OR56A3, OR4P4, OR2A25, OR10G8, OR2A2, OR6B2, OR4X1, OR51E1, OR2Y1, OR5AU1, OR5T1, OR2A7, OR4S1, OR10AD1, OR9G4, OR2T35, OR4A47, OR2B3, OR7A10, OR2AE1, OR6A2, OR4F6, OR6N1, OR2T10, OR52A1, OR2G6, OR5T2, OR3A3, OR5K2, OR4D10, OR2A5, OR2T34, OR52R1, OR5B17, OR6C74, OR51B4, OR8K1, OR4C15, OR51F1, OR2T2, OR4A5, OR5B2, OR10P1, OR8K5, OR11A1, OR4C45, OR5B21, OR8H3, OR6P1, OR4K1, OR2T12, OR6C65, OR4F21, OR13C5, OR10A2, OR10A6, OR2C3, OR52W1, OR13J1, OR2C1, OR2T27, OR52N4, OR5H2, OR10A5, OR10A7, OR12D2, OR8B12, OR51E2, OR7A5, OR6B1, OR51T1, OR4N2, OR13D1, OR5B12, OR52H1, OR6C70, OR8G1, OR6C6, OR2F2, OR6K3, OR4A15, OR2J2, OR4C3, OR52E2, OR2A4, OR5D18, OR10H4, OR5W2, OR11G2, OR8I2, OR8U8, OR4L1, OR5L1, OR1L1, OR14C36, OR4F16, OR10W1, OR52E4, OR4F5, OR2M5, OR2H1, OR4X2, OR9Q2, OR13C8, OR2AG1, OR51A4, OR10G3, OR5V1, OR4K5, OR4K2, OR51L1, OR13G1, OR8D1, OR4N4, OR8U3, OR2M3, OR2G2, OR10X1, OR2AP1, OR6Q1, OR11H1, OR2A12, OR1L6, OR2T4, OR5M11, OR4D9, OR52A5, OR2L8, OR1E2, OR4K15
